Paper: PMC13606944
Gene lists read by software from the paper's tables and supplementary files (Rummagene). Names were converted to human gene symbols, whatever the organism studied; row order is not kept.

Column: pone.0359096.s001.xlsx-Figure_3-Gene
Genes (10): COL1A1 IL6 MMP1 MMP2 MMP3 TGFB1 TIMP1 TIMP2 TIMP3 TIMP4
